Paper: PMC2694796
Source: Rummagene, which extracts columns of genes from supplementary tables. Genes are given as human symbols even where the study used another organism, and not in the table's order.

Column: 1749-8104-4-15.nxml--Antige
Caption: previously described [25]. Radial cryosections through the retina were cut at a thickness of **1**  Primary antibodiesBHLHB5BrdUPOU4F2CASPASE-3VSX2CCND1ISL1HES1MITFNEFMNR2E3OTX2PAX6PCNApHH3PTF1ARCVRNRXRγSOX2acTUBB3
Genes (15): BHLHE22, CCND1, HES1, ISL1, MITF, NEFM, NR2E3, OTX2, PAX6, PCNA, POU4F2, PTF1A, RCVRN, SOX2, VSX2
